Paper: PMC10984622 (part 2 of 6)
Gene lists read by software from the paper's tables and supplementary files (Rummagene). Names were converted to human gene symbols, whatever the organism studied; row order is not kept.

Column: pwad038_suppl_supplementary_table_s4.xlsx-P2_Fedratinib-Vitro_DN
Genes (2292): AAK1, AAMDC, AAMP, AATF, ABAT, ABCA3, ABCA5, ABCA7, ABCB1, ABCB9, ABCC10, ABCC5, ABCD3, ABCF2, ABCF3, ABCG1, ABHD12, ABHD15, ABHD17B, ABHD2, ABHD3, ABI1, ABTB1, ABTB2, ACAA1, ACAA2, ACAD8, ACADM, ACER3, ACO1, ACOT7, ACOT9, ACOX1, ACSL3, ACTB, ACTG1, ACTL10, ACTN4, ACTR1A, ACTR1B, ACVR1, ACVR2A, ACYP2, ADAM22, ADARB1, ADAT1, ADGRB2, ADI1, ADO, ADRA2A, ADRM1, ADSL, AFDN, AFF4, AFMID, AGA, AGO1, AGPS, AGRN, AGTPBP1, AHNAK2, AHR, AIMP2, AK3, AKAP12, AKAP5, AKIRIN1, AKR7A2, ALDH16A1, ALDH3A2, ALDH4A1, ALS2, AMACR, AMBRA1, AMDHD2, AMFR, AMOT, AMOTL2, ANAPC5, ANGPTL6, ANKH, ANKLE2, ANKRD50, ANTKMT, ANTXR1, ANXA1, ANXA5, ANXA6, ANXA7, AP1AR, AP1G1, AP1M2, AP1S2, AP2M1, AP3B1, AP3B2, AP3D1, AP4S1, AP5M1, AP5S1, AP5Z1, APBB2, APBB3, APEX1, APLF, APLP1, APLP2, APMAP, APOD, APP, APPBP2, ARF3, ARFRP1, ARG2, ARHGAP17, ARHGAP39, ARHGDIA, ARHGEF12, ARHGEF26, ARHGEF38, ARHGEF7, ARIH2, ARL13B, ARL15, ARL2BP, ARL3, ARL4C, ARL6IP1, ARL8B, ARMC5, ARMC7, ARMCX3, ARPC5, ARPC5L, ARRDC2, ARSA, ARSB, ARSD, ASAH1, ASCC2, ASNSD1, ASRGL1, ATAT1, ATG2A, ATG2B, ATG4A, ATM, ATMIN, ATOSA, ATOX1, ATP10D, ATP13A1, ATP1B3, ATP2B1, ATP6AP1, ATP6AP2, ATP6V0A1, ATP6V0A2, ATP6V0B, ATP6V0D1, ATP6V0E1, ATP6V0E2, ATP6V1A, ATP6V1B2, ATP6V1C1, ATP6V1C2, ATP6V1D, ATP6V1G1, ATP6V1H, ATP7A, ATP8A1, ATPSCKMT, ATXN7L3, ATXN7L3B, AUTS2, AVEN, AXIN2, B3GAT3, B3GNT2, B4GALNT3, B4GALT7, BACE1, BACE2, BAG1, BAHD1, BAIAP2, BAMBI, BAP1, BBLN, BBS4, BBS7, BCAM, BCAP29, BCAS2, BCL2L1, BCL2L11, BCL2L12, BCL6, BCLAF1, BCS1L, BECN1, BEST1, BEX3, BEX5, BICD2, BICDL1, BICDL2, BLM, BLOC1S2, BLZF1, BMP2K, BMP8B, BMPR2, BMS1, BORCS5, BORCS8, BPNT2, BRCA2, BRCC3, BRD1, BRD3OS, BRD8, BRF1, BRMS1, BRPF3, BSDC1, BSN, BTBD6, BTBD7, BTD, BZW1, C10orf143, C11orf24, C11orf71, C19orf25, C1GALT1, C1orf122, C1orf198, C1orf53, C20orf144, C21orf91, C2CD3, C2orf42, C2orf76, C3orf52, C5orf24, C6orf132, C6orf47, C6orf62, C6orf89, C9orf78, CA13, CA2, CAB39, CABLES2, CABP1, CACFD1, CADM1, CADM4, CADPS, CALCOCO1, CALM1, CAMSAP1, CAMSAP3, CANT1, CAPN7, CAPRIN2, CARD9, CARHSP1, CARMIL3, CARNS1, CARS2, CASP3, CASP9, CASZ1, CAVIN1, CBFB, CBLB, CBX4, CBX6, CC2D1B, CCAR1, CCAR2, CCDC126, CCDC186, CCDC39, CCDC47, CCDC57, CCDC61, CCDC69, CCDC82, CCDC92, CCM2, CCND1, CCND3, CCNE1, CCNE2, CCNYL1, CCS, CCT2, CD151, CD24, CD2BP2, CD59, CD86, CD99L2, CDC14A, CDC16, CDC25B, CDC34, CDC42BPG, CDC42EP3, CDC50A, CDC6, CDC73, CDH24, CDHR5, CDIPT, CDK5R1, CDK5R2, CDKL5, CDKN1A, CDKN1B, CDKN2AIP, CDKN2B, CDKN2D, CDR2L, CELF2, CELSR2, CEMIP, CEMIP2, CENPB, CEP104, CEP131, CEP135, CEP164, CEP170B, CEP19, CEP55, CEP76, CEP78, CES4A, CFAP410, CFAP44, CFAP70, CGGBP1, CHAC1, CHAC2, CHADL, CHAF1B, CHAMP1, CHCHD7, CHD1L, CHKA, CHLSN, CHMP7, CHN1, CHP1, CHPF, CHPF2, CHRM3, CHRNA5, CHST12, CHST7, CHSY1, CIC, CIRBP, CLASP2, CLBA1, CLCC1, CLCN7, CLDN23, CLEC11A, CLEC16A, CLEC18A, CLGN, CLIC4, CLIP3, CLK4, CLN5, CLN6, CLP1, CLPTM1, CLSTN1, CLTA, CLTB, CLTCL1, CLU, CMTM6, CNFN, CNN3, CNNM4, CNOT12, CNP, CNPPD1, CNPY4, CNTNAP2, COG2, COG4, COG8, COL11A2, COL9A3, COMMD4, COMMD9, COPRS, COQ10A, CORO1B, CPE, CPEB4, CPNE3, CPPED1, CPSF7, CPT1C, CPVL, CREB1, CREB3, CREB5, CREBL2, CREG1, CRELD2, CRISPLD2, CRK, CRNKL1, CRTC1, CRY1, CRY2, CRYBG3, CSGALNACT2, CSKMT, CSNK1D, CSRNP1, CSRNP2, CSRP1, CST3, CSTF1, CTC1, CTCF, CTDP1, CTNNA1, CTNNB1, CTNNBIP1, CTNNBL1, CTNS, CTR9, CTSA, CTSD, CTSL, CTSV, CTXN1, CUL9, CXADR, CXCL1, CXCL3, CXCL8, CYB561A3, CYB561D1, CYB561D2, CYB5B, CYB5D2, CYB5R1, CYB5R5, CYFIP2, CYLD, CYP20A1, CYP2U1, CYP39A1, CYP4V2, CYTH1, CYTH2, CYTH3, DAAM1, DAB2, DACH1, DAG1, DAP, DAPK3, DBNL, DBR1, DCBLD1, DCBLD2, DCUN1D1, DCXR, DDA1, DDX24, DDX27, DDX42, DDX5, DDX52, DDX56, DEF8, DEGS1, DENND5B, DENND6A, DEPTOR, DGAT1, DGCR2, DGCR6L, DGKQ, DHCR24, DHFR2, DHRS2, DHX29, DHX36, DHX9, DIAPH1, DIPK1B, DISP3, DKK1, DKK3, DLGAP4, DMAP1, DMPK, DMTF1, DMWD, DNAAF3, DNAH3, DNAJA1, DNAJB1, DNAJB12, DNAJB2, DNAJB4, DNAJB6, DNAJC1, DNAJC10, DNAJC3, DNAJC30, DNAJC5, DNAJC6, DNAJC9, DNAL1, DNER, DNM3, DNTTIP1, DOCK1, DOCK11, DOCK4, DOCK5, DOK3, DOLK, DOP1A, DOP1B, DPF3, DPP3, DPY19L1, DPY19L3, DPY19L4, DPYSL2, DPYSL3, DSE, DSG3, DST, DTL, DTWD2, DUSP10, DUSP14, DUSP16, DUSP18, DUSP4, DUSP5, DUSP6, DVL2, DYNC1LI1, DYNC1LI2, DYNC2H1, DYNLL2, DYNLT3, DYRK1A, DYRK1B, DYRK3, DZANK1, E2F1, E2F3, EBNA1BP2, ECD, EDRF1, EEF1D, EEFSEC, EEIG1, EFCC1, EFHC1, EFNA4, EFNB2, EFR3A, EFR3B, EHD1, EHD4, EID1, EIF2B1, EIF2B4, EIF3G, EIF4A3, EIF4EBP2, EIF4G2, EIF5A2, ELAC1, ELAPOR2, ELAVL2, ELL2, ELMO2, ELOA, ELOVL7, EMC10, EML4, ENC1, ENDOD1, ENSA, ENTPD4, EPAS1, EPB41L3, EPC2, EPDR1, EPG5, EPHA10, EPHA2, EPHX1, EPM2A, EPM2AIP1, EPPK1, EPS8, ERBB2, ERC1, ERCC6, ERI1, ERICH5, ERMAP, ERVK3-1, ESAM, ESCO2, ESYT1, ETF1, ETNK1, ETS1, ETV3, ETV5, EVI5, EVI5L, EXD2, EXO1, EXOC6, EXOC6B, EXOSC4, EXT1, EXTL2, EZR, F8, F8A1, F8A2, FAABTP, FAHD1, FAM107B, FAM111A, FAM111B, FAM114A2, FAM120AOS, FAM120C, FAM13B, FAM161B, FAM171B, FAM174B, FAM199X, FAM219A, FAM220A, FAM222A, FAM222B, FAM228B, FAM234A, FAM241A, FAM3C, FAM53A, FAM76A, FAM89B, FAM91A1, FANCC, FANCE, FASN, FAT1, FBH1, FBXL3, FBXL5, FBXO21, FBXO31, FBXO33, FBXO42, FBXO9, FDXR, FEN1, FFAR4, FGD6, FGF18, FGF9, FGFBP3, FGFR1, FGFRL1, FHIP1B, FIBP, FIGNL1, FILIP1L, FITM2, FKRP, FLAD1, FLCN, FLNA, FLVCR1, FLYWCH1, FMNL2, FMR1, FN1, FN3KRP, FNBP1, FNBP1L, FNIP1, FOCAD, FOXA1, FOXA3, FOXO3, FOXP4, FOXRED2, FPGS, FRMD5, FRMD8, FRY, FSD1L, FSIP1, FTH1, FTO, FTSJ3, FUCA1, FYN, FYRD1, FZD1, FZD7, G3BP1, G6PD, GAA, GABARAPL2, GALNS, GALNT1, GALNT7, GAREM1, GARRE1, GATA6, GBA1, GBF1, GBX2, GCAT, GCDH, GCH1, GCLC, GDAP1, GDE1, GDF11, GDF15, GDPD5, GET3, GFOD2, GFUS, GGCX, GGH, GID8, GINS3, GINS4, GIPC1, GIT1, GJA3, GK, GKAP1, GLA, GLCCI1, GLCE, GLG1, GLIPR2, GLMP, GLRX2, GLS, GLTPD2, GLUL, GLYR1, GMDS, GMPR, GNA11, GNAI2, GNB5, GNG13, GNPTG, GNS, GOLM1, GOLM2, GOLPH3, GOPC, GOSR1, GOSR2, GPAA1, GPAT4, GPATCH2, GPC1, GPR137B, GPR158, GPR179, GPRASP2, GPRASP3, GPRIN1, GPX2, GPX3, GRB2, GRHL1, GRHL3, GRINA, GRK5, GRK6, GRN, GSDMD, GSKIP, GSN, GSPT2, GSTT2B, GTF2A1, GTF2B, GTF3C1, GTF3C2, GULP1, GUSB, GXYLT1, GZF1, H1-0, H2AC11, H2AC13, H2AC18, H2AC19, H2AC6, H2AC8, H2AJ, H2AX, H2AZ2, H2BC11, H2BC12, H2BC21, H2BC5, H2BC9, H3-3B, H3C10, H3C14, H3C15, H3C8, H4C11, H4C12, H4C14, H4C15, H4C8, HABP4, HACD2, HADHB, HAP1, HARS1, HAT1, HAUS3, HCCS, HDAC9, HEATR5A, HEATR5B, HECTD3, HEG1, HELLS, HELZ2, HEMK2, HENMT1, HERC6, HERPUD1, HEXB, HEXD, HEXIM1, HEY2, HGSNAT, HIF1A, HIVEP3, HLA-A, HLA-DQB1, HM13, HMCES, HMGB3, HMOX2, HNRNPA0, HNRNPH1, HNRNPH2, HNRNPK, HNRNPLL, HNRNPM, HNRNPU, HNRNPUL2, HOXA2, HOXB8, HOXB9, HPCAL1, HPGD, HPS1, HPSE, HS1BP3, HS3ST1, HS3ST5, HS6ST1, HSD17B10, HSD17B12, HSP90AA1, HTATSF1, HTRA1, HTT, HYAL2, HYCC1, IBA57, ICMT, IDH1, IDI1, IDS, IER5, IER5L, IFI6, IFNGR1, IFT25, IFT52, IFT54, IFT88, IGF2R, IGFL2, IGFL4, IKBIP, IL17D, IL18, IL1RAP, IL6R, ILDR1, ILKAP, INAFM2, INHBB, INPP1, INPP4A, INPP5F, INPP5K, INTS15, INTS5, INTS7, IP6K1, IPO13, IQCN, IQGAP1, IRF2BP1, IRF6, IRF7, IRGQ, IRX5, ISCA1, ITFG2, ITGA2, ITGA3, ITGAV, ITGB8, ITIH6, ITM2B, ITM2C, ITPR2, IZUMO4, JAK1, JOSD1, JOSD2, JPH1, JPT1, JUND, JUP, KANK2, KANSL1L, KANSL2, KANSL3, KAT14, KAT5, KATNA1, KBTBD8, KCNC3, KCNE3, KCNH8, KCNMB4, KDM1B, KDM8, KHDRBS3, KIAA0513, KIAA0930, KIAA1143, KIDINS220, KIF1B, KIF3A, KIFBP, KIFC2, KITLG, KL, KLHL2, KLHL20, KLHL24, KLHL32, KMT2C, KPNA1, KPNA4, KRT18, KRT19, KRT20, KRT23, KRT8, KRT80, KSR1, KSR2, L1CAM, LAGE3, LAMA3, LAMB1, LAMC1, LAMP1, LAMP2, LAMP3, LAMTOR1, LANCL2, LARGE1, LCA5L, LCMT2, LDAH, LDLR, LDLRAP1, LEKR1, LEMD3, LEPROT, LETM2, LFNG, LGALS3BP, LGMN, LGR5, LIFR, LIG1, LIMA1, LIPA, LIX1L, LLPH, LMBR1, LMF2, LMNA, LMO4, LPAR2, LPCAT1, LPCAT2, LPCAT3, LRATD2, LRCH4, LRP6, LRPAP1, LRRC28, LRRC42, LRRC8A, LRRC8B, LRWD1, LSG1, LSM14B, LSR, LSS, LTO1, LUZP1, LYN, LYNX1, LYRM2, LYSET, LYSMD3, LYSMD4, MACO1, MACROH2A1, MAD1L1, MAF1, MAGED2, MAGEF1, MAGIX, MAGT1, MAML1, MAN1A1, MAN1A2, MAN1B1, MAN2B1, MAN2B2, MANBA, MAOB, MAP1A, MAP1B, MAP1LC3B, MAP2, MAP2K4, MAP3K3, MAP4K4, MAPK1IP1L, MAPK8, MAPK8IP1, MAPK8IP2, MAPKAPK2, MAPKBP1, MAPRE2, MARCHF2, MARCHF3, MARCHF5, MARCKSL1, MAST2, MAT2B, MBOAT7, MBTPS1, MCAM, MCL1, MCM10, MCM9, MCOLN1, MCOLN3, MCRIP1, MCUR1, MEA1, MED19, MED20, MED29, MEGF8, MEGF9, MEN1, MEPCE, MESD, METRNL, METTL25, MEX3B, MEX3D, MFAP1, MFGE8, MFSD1, MFSD11, MFSD12, MFSD6, MGAT1, MGAT5, MGRN1, MICA, MICAL1, MICU1, MICU2, MID1IP1, MIDN, MIGA2, MIMS2, MINPP1, MISP, MKNK1, MLLT1, MLXIPL, MOAP1, MORC3, MORC4, MOSPD1, MPND, MPP1, MPRIP, MPV17L2, MPZL1, MREG, MRM2, MRTFA, MRTFB, MSI2, MSRB1, MSX2, MTCL2, MTERF4, MTHFD2L, MTHFR, MTM1, MTNAP1, MTOR, MTSS1, MUTYH, MXD4, MXRA7, MXRA8, MYBL1, MYCL, MYH10, MYH9, MYL6, MYLK4, MYO1B, MYO1D, MYO5A, MYO6, NAA30, NAA40, NAB1, NAB2, NABP1, NACC2, NADK, NAGA, NAGK, NANOS1, NAP1L4, NAPA, NAPEPLD, NAT1, NATD1, NAXE, NBEA, NBN, NBPF1, NCBP1, NCDN, NCEH1, NCK2, NCKAP5L, NCOA1, NCOA3, NCOA4, NCOA5, NDEL1, NDFIP1, NDRG4, NDUFAF1, NECTIN1, NEDD4, NEDD9, NEK1, NEK7, NEK9, NEMP2, NEO1, NES, NETO2, NEU1, NFE2L2, NFKBIZ, NFRKB, NFYA, NGFR, NHERF1, NIM1K, NIN, NINL, NKD1, NLK, NME7, NMNAT3, NMT2, NOMO2, NONO, NOSIP, NPAT, NPC1, NPC2, NPL, NPLOC4, NPNT, NPTN, NPTX2, NPTXR, NR1H2, NRBP1, NRF1, NRGN, NSF, NSMF, NT5DC1, NT5DC3, NT5DC4, NTN4, NUAK2, NUBP2, NUDCD3, NUDT14, NUDT15, NUDT18, NUDT4, NUP214, NUP50, NUP62, NUTM2A, NUTM2B, NUTM2D, NUTM2E, NXF1, NXN, NXPE3, OAS1, OAT, OAZ2, ODC1, OGA, OGDH, OGFOD3, OPHN1, ORAI1, ORC4, ORMDL2, ORMDL3, OS9, OSBP2, OSBPL11, OSBPL3, OSTF1, OSTM1, OTUD5, OTUD7A, OTUD7B, P3H1, P4HB, PABIR1, PABIR2, PABPC1L, PAF1, PAFAH1B2, PAG1, PAGR1, PAK2, PALLD, PAN3, PANX1, PAPSS1, PARD6A, PARM1, PARP11, PARP6, PARVA, PBLD, PBRM1, PBX1, PBXIP1, PC, PCBP3, PCBP4, PCDH9, PCK2, PCLO, PCMT1, PCMTD2, PCNT, PCNX2, PCNX3, PCNX4, PCSK1N, PCYOX1, PCYT1A, PDCD6IP, PDE12, PDE3B, PDE4DIP, PDE6D, PDLIM5, PDLIM7, PDP1, PEA15, PEG10, PELI1, PEPD, PERP, PES1, PEX39, PGAP3, PGAP6, PGBD1, PGBD2, PGBD5, PGD, PGM2L1, PHAF1, PHAX, PHF12, PHF20L1, PHLPP1, PHLPP2, PHRF1, PI3, PI4K2A, PID1, PIGG, PIGH, PIGM, PIGQ, PIGT, PIGW, PIGX, PIK3C2A, PIK3R1, PIK3R3, PIN1, PINK1, PIP4K2A, PIP4K2B, PIP4K2C, PIP5K1C, PITPNA, PITRM1, PKD1, PKD2, PKNOX1, PKP4, PLA2G15, PLA2G4C, PLAGL1, PLBD2, PLCD3, PLCD4, PLCG1, PLCG2, PLD2, PLD3, PLEC, PLEKHA3, PLEKHB1, PLEKHG1, PLEKHM2, PLEKHO2, PLK3, PLPP1, PLPP6, PLRG1, PLSCR1, PLXNA3, PMEPA1, PNMA1, PNPLA2, PNPLA8, POGK, POGLUT1, POLE4, POLM, POLN, POLR1A, POLR2L, POLR3B, POLR3H, POMT2, PON3, POR, PPARD, PPFIA1, PPIL2, PPL, PPM1D, PPP1CA, PPP1R10, PPP1R12C, PPP1R13B, PPP1R21, PPP1R3F, PPP2CA, PPP2R3A, PPP3CA, PPP3CB, PPP6R3, PRADC1, PRAF2, PRAG1, PRCC, PRDM11, PRDX1, PRIM2, PRKAA1, PRKACA, PRKACB, PRKAG1, PRKAR1A, PRKCA, PRKD1, PRMT2, PROM1, PRPF19, PRPF3, PRR22, PRRT3, PRSS1, PRSS2, PSAP, PSAT1, PSD3, PSD4, PSEN1, PSKH1, PSMC2, PSMC3IP, PSMC4, PSMD2, PSMD4, PSME3, PTCH1, PTPN1, PTPN21, PTPN6, PTPRN2, PTTG1IP, PYCR3, PYGB, PYGO2, QDPR, QPCT, QSOX1, QTMAN, R3HCC1, R3HDM4, RAB11FIP3, RAB18, RAB21, RAB22A, RAB32, RAB33B, RAB35, RAB39B, RAB5B, RAB5C, RABEP2, RABGAP1, RABIF, RABL2A, RABL2B, RAD17, RAD51C, RADX, RANBP10, RANBP2, RANBP9, RAP1A, RAP1B, RAP2A, RAP2B, RAPGEF2, RASAL2, RB1, RBBP5, RBBP8, RBM14, RBM15B, RBM38, RBM45, RBM5, RBM8A, RBP4, RC3H2, RCAN2, RCBTB1, RCBTB2, RCN2, RCOR1, RDH10, REEP1, REEP3, RELL1, RENBP, REPS2, RER1, RETREG1, RETREG2, RETREG3, RETSAT, RFESD, RFXAP, RGL1, RGS16, RHBDD2, RHOBTB2, RIC8A, RIC8B, RING1, RIPK1, RMC1, RMDN2, RMDN3, RMND5B, RNASEH2C, RNF11, RNF115, RNF130, RNF14, RNF146, RNF187, RNF19A, RNF20, RNF216, RNF24, RNF34, RNF38, RNF40, RNF41, RNF43, RNFT1, RNPEP, RO60, ROBO1, ROCK2, ROGDI, RPAIN, RPAP2, RPAP3, RPGRIP1L, RPP25L, RPP40, RPS6KA4, RPS6KA6, RPS6KB2, RPUSD1, RRAGA, RRAGB, RRAGC, RRM2, RRM2B, RRN3, RRP1B, RRP36, RSPH3, RSPRY1, RTL5, RTN3, RTN4, RTN4R, RUFY1, RUSC1, RWDD2B, RYBP, S100A14, SAC3D1, SAFB2, SAMHD1, SAP30, SAP30BP, SAP30L, SAR1A, SARAF, SATB2, SBDS, SBK1, SCAMP2, SCAMP3, SCAMP5, SCAND1, SCD, SCG5, SCPEP1, SCRN3, SCYL2, SDC3, SDCBP, SDCCAG8, SDE2, SDF2, SDR39U1, SEC14L1, SEC16A, SEC22B, SEC23IP, SEC31A, SEC61A1, SEC61A2, SECISBP2L, SELENOS, SELENOT, SEMA3C, SEMA3F, SEMA4F, SEMA5A, SEMA7A, SERP2, SERPINB1, SERPINB8, SERPINB9, SERPINE2, SERPINI1, SERTAD1, SESN2, SESN3, SETD1B, SETD6, SETX, SEZ6L2, SF1, SFN, SFXN2, SFXN5, SGCB, SGK3, SGMS1, SGMS2, SGPL1, SGPP1, SH3BGRL2, SH3BP5, SH3BP5L, SH3GL2, SH3GLB2, SH3PXD2B, SHCBP1, SHOC2, SHTN1, SIK2, SIN3A, SIPA1L2, SIRAL1, SIRT1, SIRT2, SKA1, SKAP2, SKI, SKP1, SLC10A3, SLC12A2, SLC12A4, SLC12A6, SLC12A9, SLC16A1, SLC16A11, SLC16A13, SLC16A8, SLC1A4, SLC23A2, SLC25A1, SLC25A16, SLC25A23, SLC25A30, SLC25A38, SLC25A4, SLC25A44, SLC25A46, SLC26A1, SLC26A2, SLC27A4, SLC2A11, SLC2A8, SLC30A4, SLC30A5, SLC30A6, SLC35A5, SLC35E2B, SLC35E3, SLC35F5, SLC35F6, SLC36A4, SLC37A3, SLC38A10, SLC38A12, SLC38A2, SLC38A7, SLC39A7, SLC3A2, SLC40A1, SLC41A2, SLC45A1, SLC45A4, SLC48A1, SLC49A4, SLC4A8, SLC52A3, SLC66A1, SLC66A2, SLC66A3, SLC6A14, SLC6A20, SLC6A9, SLC71A2, SLC9A1, SLC9A2, SLC9A6, SLC9D1, SLF2, SLFN11, SLFN5, SLU7, SMARCA5, SMARCE1, SMCHD1, SMG5, SMIM10L1, SMIM14, SMIM29, SMPD1, SMPD2, SNAP23, SNAP29, SNAPC2, SNAPIN, SNF8, SNN, SNPH, SNRNP25, SNTB1, SNX1, SNX10, SNX11, SNX12, SNX17, SNX19, SNX21, SOAT1, SOBP, SORT1, SOS2, SOX4, SOX6, SOX9, SP140L, SP2, SP3, SP4, SP5, SPAG9, SPAST, SPATA13, SPATA2L, SPATA31H1, SPATA33, SPECC1, SPECC1L, SPHK2, SPIN1, SPIN3, SPINK4, SPINT2, SPIRE1, SPOUT1, SPPL3, SPRING1, SPRN, SPRTN, SPSB2, SPTAN1, SPTB, SPTBN5, SPTLC2, SQLE, SQSTM1, SRD5A3, SREBF1, SRF, SRGAP2, SRPK2, SRRT, SRSF1, SRSF6, SRSF8, SS18, ST6GAL2, ST7, STAM2, STARD3, STAT3, STAU1, STEAP1, STEAP4, STIM1, STIM2, STK10, STK17A, STK17B, STK3, STK38, STOML1, STOX1, STRIP1, STRIP2, STUB1, STX3, STX7, STXBP1, STXBP3, STXBP4, STXBP5, SUCO, SUFU, SUGP1, SUN1, SUPT5H, SUPT6H, SUPT7L, SURF1, SURF2, SUSD6, SWI5, SYAP1, SYNE2, SYNJ1, SYNJ2BP, SYNM, SYNRG, SYP, SYT11, SYTL2, SYVN1, SZRD1, TACC1, TACSTD2, TADA2A, TAF13, TAF15, TAF4, TANC1, TANGO2, TAOK2, TAOK3, TARS1, TARS3, TATDN2, TAX1BP1, TBC1D10A, TBC1D16, TBC1D2, TBC1D20, TBC1D24, TBC1D8, TBC1D9, TBCB, TBCD, TBCK, TBL1X, TBX3, TBXAS1, TCAF1, TCEAL3, TCEANC, TCF19, TCF7L2, TCTA, TCTN1, TEAD1, TEC, TECPR2, TEKTIP1, TENT4B, TENT5A, TEPSIN, TERF2IP, TES, TESC, TESK1, TESK2, TEX2, TEX261, TEX9, TFAM, TFIP11, TGFA, TGFBI, TGFBR1, TGFBR2, TGIF1, TGOLN2, TGS1, THADA, THAP1, THAP10, THAP8, THEM6, THEMIS2, THNSL1, THRAP3, TIAM1, TIGD3, TIMELESS, TIMM10, TIMMDC1, TIMP2, TINF2, TIPARP, TJAP1, TJP1, TK1, TLCD5, TLE1, TLE4, TLL2, TM2D2, TM7SF2, TM9SF2, TMCC2, TMED9, TMEM106B, TMEM127, TMEM131L, TMEM145, TMEM150A, TMEM163, TMEM165, TMEM175, TMEM179B, TMEM184B, TMEM185B, TMEM191C, TMEM198, TMEM248, TMEM260, TMEM38B, TMEM41A, TMEM43, TMEM45B, TMEM50A, TMEM50B, TMEM51, TMEM59, TMEM64, TMEM86A, TMEM9B, TMOD2, TMTC2, TMTC3, TMX4, TNFRSF11B, TNFRSF12A, TNFRSF19, TNFRSF21, TNFRSF9, TNFSF15, TNK1, TNKS2, TNRC18, TNRC6C, TOB2, TOLLIP, TOM1, TOMM34, TOR1A, TOR1B, TOR2A, TP53BP1, TP53BP2, TP53I3, TP53INP1, TP53INP2, TPD52L2, TPMT, TPP1, TPPP, TPR, TPRN, TRADD, TRAF4, TRAK2, TRAM2, TRAPPC10, TRAPPC14, TRAPPC2L, TRAPPC4, TRAPPC9, TREH, TRIM11, TRIM2, TRIM23, TRIM24, TRIM26, TRIM28, TRIM29, TRIM33, TRIM36, TRIM4, TRIM58, TRIM62, TRIM66, TRIM8, TRMO, TRMT2A, TRMT61A, TRPC1, TRPM5, TSC22D1, TSC22D3, TSEN34, TSGA10, TSN, TSNAX, TSNAXIP1, TSPAN13, TSPAN17, TSPAN9, TSPYL1, TSPYL4, TST, TTC12, TTC13, TTC14, TTC28, TTC7A, TTL, TTPAL, TUBB2A, TUBB2B, TUBB4B, TUBB6, TUBGCP5, TUFT1, TUG1, TULP4, TUSC2, TWSG1, TXLNA, TXNDC16, TXNDC9, TXNL4B, TYK2, TYW1B, U2AF2, UBA52, UBAP2, UBB, UBE2A, UBE2D1, UBE2D4, UBE2E3, UBE2F, UBE2J2, UBE3B, UBFD1, UBIAD1, UBL3, UBLCP1, UBN1, UBP1, UBQLN2, UBR3, UBTD1, UBTD2, UBTF, UBXN2A, UBXN2B, UFD1, UGCG, UHMK1, UHRF1, ULK1, ULK3, UNC119, UNC45A, UPF3A, UPP1, URM1, UROS, USB1, USP11, USP20, USP25, USP33, USP38, USP40, USP47, USP5, USP53, USP54, USP6NL, UTP14A, UTP6, UXS1, VAC14, VAMP1, VASN, VAT1, VCL, VEZT, VHL, VIPR1, VMA12, VPS11, VPS16, VPS18, VPS26A, VPS33A, VPS35, VPS39, VPS41, VPS8, VSIG10L, VTI1A, VWA5B2, WASF1, WASHC2A, WASHC4, WASHC5, WBP1, WDCP, WDFY2, WDR25, WDR26, WDR37, WDR44, WDR45, WDR46, WDR47, WDR6, WDR7, WDR70, WDR81, WDR91, WDSUB1, WIPF2, WIPI2, WLS, WNK1, WNT4, WRNIP1, WTAP, WWC1, WWOX, XPR1, YIPF1, YIPF3, YKT6, YPEL1, YPEL3, YTHDF1, YTHDF3, YWHAB, ZBTB11, ZBTB22, ZBTB42, ZBTB48, ZC2HC1A, ZC3H10, ZC3H12C, ZC3H14, ZC3H18, ZC3H8, ZC3HAV1, ZCCHC12, ZCCHC14, ZCCHC24, ZDHHC14, ZDHHC16, ZDHHC17, ZDHHC18, ZDHHC21, ZDHHC24, ZDHHC5, ZER1, ZFAND3, ZFAND4, ZFP41, ZFPM1, ZFTRAF1, ZFYVE1, ZFYVE16, ZFYVE26, ZKSCAN2, ZKSCAN5, ZMAT3, ZMIZ2, ZMPSTE24, ZMYND19, ZNF10, ZNF174, ZNF175, ZNF180, ZNF184, ZNF189, ZNF213, ZNF263, ZNF268, ZNF276, ZNF280C, ZNF286A, ZNF319, ZNF322, ZNF324, ZNF33B, ZNF385A, ZNF425, ZNF428, ZNF445, ZNF503, ZNF554, ZNF557, ZNF561, ZNF575, ZNF580, ZNF594, ZNF622, ZNF655, ZNF664, ZNF672, ZNF687, ZNF696, ZNF697, ZNF703, ZNF707, ZNF771, ZNF778, ZNF780B, ZNF786, ZNF79, ZNFX1, ZNG1A, ZNG1B, ZNRF2, ZNRF3, ZRANB1, ZSCAN31, ZSWIM5, ZSWIM6, ZSWIM8, ZW10, ZXDC, ZYG11B, ZZEF1
